Paper: PMC12077750
Source: Rummagene, which extracts columns of genes from supplementary tables. Genes are given as human symbols even where the study used another organism, and not in the table's order.

Column: JOCD-24-e70204-s001.docx-0-Gene_ID; JOCD-24-e70204-s001.docx-0-Name
Genes (28): PRELP, ADAMTS14, TNFAIP3, NFKBIA, FRZB, OLFM4, COLEC12, TRIM63, CRYBB2, GDAP1L1, WNT4, OR5B12, LRFN2, SFTPD, HSPA6, TNNC1, FOXA1, CCL22, SCN2B, CRNN, CD244, VPS37D, LDLRAD4, TNF, ZNF488, FGA, CLCNKA, LCE5A

Column: JOCD-24-e70204-s001.docx-0-Gene_ID_1; JOCD-24-e70204-s001.docx-0-Name_1
Genes (28): PDE10A, HSPB3, MT1F, ATP5ME, GJB7, CCL8, DAZL, LCP1, LRRC55, CELF4, EDNRB, CYP19A1, PLXNC1, ATP8B4, SIRPB1, CHGB, IL24, TRABD2B, MAB21L1, DRC10, SNAP25, GREM1, TNFAIP6, PDE3B, KLF15, CCL13, IL13RA2, C5AR1
